Paper: PMC6359886
Source: Rummagene, which extracts columns of genes from supplementary tables. Genes are given as human symbols even where the study used another organism, and not in the table's order.

Column: bonejointres-08-19.nxml--Genes
Caption: of these osteogenic differentiation factors in response to tensile strain depended on different factors (**Table VI**)  Mechanisms of tension regulation of osteogenic genesALPOCNRunx2BMPR1AFGF2SP7BSPTGF-β1COL1
Genes (5): SP7, BGLAP, FGF2, BMPR1A, IBSP
